Gene lists read by software from the paper's tables and supplementary files (Rummagene). Names were converted to human gene symbols, whatever the organism studied; row order is not kept.

Genes (7): PER1, ELOVL4, CLOCK, PPARA, ELOVL2, CRY2, PER2
Column: pone.0095028.s001.docx-0-Target_Gene
Caption: for each gene were designed using Primer3 software (available at http://frodo.wi.mit.edu/primer3/), and listed in **Table S1**  Rat primer pairs used for qPCR. The gene accession numbers and sequences were used for primer design.(DOCX)  Click here for additional data file

Paper: PMC3988159
